Gene lists read by software from the paper's tables and supplementary files (Rummagene). Names were converted to human gene symbols, whatever the organism studied; row order is not kept.

Genes (31): TSC1, CPOX, PLCG2, LYST, HPS5, DST, JUP, GATA1, UVSSA, TINF2, NTRK1, PLOD1, FANCA, KRT6C, DSG1, PTPRC, SLX4, PSPH, SLC24A5, TMEM232, POLG, EVC2, FANCI, NFKB2, CFTR, GORAB, KRT73, ARID1A, FDPS, KRT10, KRT6A
Column: MGG3-8-e1441-s004.xlsx-Table_S2-Unnamed_8
Caption: patient appeared to be pathogenetic or in accord with the observed clinical phenotype (Table **S2**)  Table S2  Click here for additional data file

Paper: PMC7549610
